Gene lists read by software from the paper's tables and supplementary files (Rummagene). Names were converted to human gene symbols, whatever the organism studied; row order is not kept.

Genes (255): AKT1, AKT2, AKT3, ARRB1, ARRB2, ATF2, ATF4, BDNF, BRAF, CACNA1A, CACNA1B, CACNA1C, CACNA1D, CACNA1E, CACNA1F, CACNA1G, CACNA1H, CACNA1I, CACNA1S, CACNA2D1, CACNA2D2, CACNA2D3, CACNA2D4, CACNB1, CACNB2, CACNB3, CACNB4, CACNG1, CACNG2, CACNG3, CACNG4, CACNG5, CACNG6, CACNG7, CACNG8, CASP3, CD14, CDC25B, CDC42, CHUK, CRK, CRKL, DAXX, DDIT3, DUSP1, DUSP10, DUSP16, DUSP2, DUSP3, DUSP4, DUSP5, DUSP6, DUSP7, DUSP8, DUSP9, ECSIT, EGF, EGFR, ELK1, ELK4, FAS, FASLG, FGF1, FGF10, FGF11, FGF12, FGF13, FGF14, FGF16, FGF17, FGF18, FGF19, FGF2, FGF20, FGF21, FGF22, FGF23, FGF3, FGF4, FGF5, FGF6, FGF7, FGF8, FGF9, FGFR1, FGFR2, FGFR3, FGFR4, FLNA, FLNB, FLNC, FOS, GADD45A, GADD45B, GADD45G, GNA12, GNG12, GRB2, HRAS, HSPA1A, HSPA1B, HSPA1L, HSPA2, HSPA6, HSPA8, HSPB1, IKBKB, IKBKG, IL1A, IL1B, IL1R1, IL1R2, JMJD7-PLA2G4B, JUN, JUND, KRAS, LAMTOR3, MAP2K1, MAP2K2, MAP2K3, MAP2K4, MAP2K5, MAP2K6, MAP2K7, MAP3K1, MAP3K11, MAP3K12, MAP3K13, MAP3K14, MAP3K2, MAP3K20, MAP3K3, MAP3K4, MAP3K5, MAP3K6, MAP3K7, MAP3K8, MAP4K1, MAP4K2, MAP4K3, MAP4K4, MAPK1, MAPK10, MAPK11, MAPK12, MAPK13, MAPK14, MAPK3, MAPK7, MAPK8, MAPK8IP1, MAPK8IP2, MAPK8IP3, MAPK9, MAPKAPK2, MAPKAPK3, MAPKAPK5, MAPT, MAX, MECOM, MEF2C, MKNK1, MKNK2, MOS, MRAS, MYC, NF1, NFATC1, NFATC3, NFKB1, NFKB2, NGF, NLK, NR4A1, NRAS, NTF3, NTF4, NTRK1, NTRK2, PAK1, PAK2, PDGFA, PDGFB, PDGFRA, PDGFRB, PLA2G4A, PLA2G4B, PLA2G4C, PLA2G4D, PLA2G4E, PLA2G4F, PPM1A, PPM1B, PPP3CA, PPP3CB, PPP3CC, PPP3R1, PPP3R2, PPP5C, PRKACA, PRKACB, PRKACG, PRKCA, PRKCB, PRKCG, PRKX, PTPN5, PTPN7, PTPRR, RAC1, RAC2, RAC3, RAF1, RAP1A, RAP1B, RAPGEF2, RASA1, RASA2, RASGRF1, RASGRF2, RASGRP1, RASGRP2, RASGRP3, RASGRP4, RELA, RELB, RPS6KA1, RPS6KA2, RPS6KA3, RPS6KA4, RPS6KA5, RPS6KA6, RRAS, RRAS2, SOS1, SOS2, SRF, STK3, STK4, STMN1, TAB1, TAB2, TAOK1, TAOK2, TAOK3, TGFB1, TGFB2, TGFB3, TGFBR1, TGFBR2, TNF, TNFRSF1A, TP53, TRAF2, TRAF6
Column: 12859_2017_1787_MOESM4_ESM.xls-Additional_File_4-Unnamed_1
Caption: pathways by setting node colors according to, e.g., the GO biological processes or KEGG [**4**]  Gene annotations retrieved from the Homo sapiens MAPK signaling pathway of the KEGG database. The gene symbols were used as queries in the Search box of CellNetVis to highlight the proteins involved in this pathway. (XLS 63.0 kb)

Genes (2080): A1CF, AAGAB, AAMDC, AARS1, AARS2, AASS, ABCA7, ABCB7, ABCD3, ABCE1, ABCG1, ABCG2, ABHD14A-ACY1, ABHD14B, ABL1, ABRAXAS1, ACAA1, ACAA2, ACAD9, ACADM, ACADS, ACADVL, ACAT1, ACAT2, ACBD3, ACBD5, ACLY, ACO1, ACO2, ACOT7, ACOT8, ACOX1, ACSL1, ACSL5, ACTL6A, ACTL7A, ACTN4, ADA, ADAM12, ADAM17, ADAP1, ADAR, ADD1, ADD3, ADNP, ADPRS, ADRM1, ADSL, ADSS2, AFAP1, AFG3L2, AFP, AGK, AGL, AGPS, AGTRAP, AHCTF1, AHDC1, AHNAK2, AHR, AHSA1, AIMP1, AK4, AK5, AK6, AKAP1, AKAP10, AKAP12, AKAP17A, AKAP8, AKAP8L, AKAP9, AKR1B1, AKR7A2, AKT1, ALAS1, ALDH18A1, ALDH3A1, ALDH5A1, ALDH6A1, ALG2, ALKBH2, ALOX12, ALX1, ALYREF, AMPD2, AMPD3, AMPH, ANAPC2, ANKIB1, ANKRD11, ANKRD13A, ANKRD2, ANLN, ANO1, ANXA1, ANXA11, ANXA13, ANXA3, ANXA5, AOX1, AP1G1, AP2A1, AP2A2, AP2B1, AP5Z1, APEH, APEX1, API5, APOA4, APOB, APP, APTX, AQP4, ARCN1, ARFGAP2, ARFGEF1, ARFIP1, ARFRP1, ARG2, ARHGAP28, ARHGAP4, ARHGDIB, ARHGEF1, ARID1A, ARID3B, ARL6IP5, ARMC10, ARNT, ASB9, ASCC3, ASH1L, ASMTL, ASPH, ASS1, ATAD2, ATF1, ATF2, ATF7IP, ATG3, ATG7, ATIC, ATP2B1, ATP2B3, ATP2B4, ATP5F1A, ATP5F1B, ATP5IF1, ATP5ME, ATP5PD, ATP5PF, ATP5PO, ATP6V1A, ATP6V1C1, ATP7A, ATPAF2, ATRIP, ATRX, ATXN2, AUNIP, AXIN1, AXIN2, B2M, B4GALT1, B4GALT3, BAD, BAG2, BAG3, BAG6, BAHD1, BAIAP2, BAIAP2L1, BANF1, BARD1, BARX2, BASP1, BAZ1B, BBS4, BBX, BCAN, BCAP31, BCAR1, BCKDK, BCL2L14, BCLAF1, BDH1, BDH2, BEX3, BHMT, BICD2, BICRAL, BID, BIN1, BIRC2, BIRC5, BLMH, BLVRB, BMAL1, BNIP3L, BPGM, BRAP, BRCA1, BRD1, BRD2, BRD4, BRIP1, BSDC1, BTBD10, BTF3, BTK, BTN3A3, BTNL8, BUB3, BUD13, BYSL, C1orf56, C2orf42, C9orf78, CA4, CA5B, CA9, CABYR, CACTIN, CACYBP, CAD, CADM1, CALB1, CALB2, CALCOCO2, CALD1, CALU, CAMKK2, CANX, CAPG, CAPN1, CAPN5, CAPRIN1, CARD8, CARM1, CARMIL1, CARS1, CASP3, CASP6, CAT, CAV1, CAVIN1, CBL, CBLL1, CBS, CBX1, CBX3, CBX5, CBX7, CBX8, CC2D1A, CCAR1, CCAR2, CCDC112, CCDC124, CCDC15, CCDC181, CCDC40, CCDC51, CCDC57, CCDC6, CCDC86, CCDC90B, CCDC97, CCN3, CCN4, CCNB1, CCNB2, CCNB3, CCNDBP1, CCNG1, CCNL2, CCNT1, CCT2, CCT5, CD2, CD2AP, CD4, CD44, CD47, CD55, CD63, CD68, CD79B, CD81, CD9, CDAN1, CDC123, CDC14A, CDC20, CDC26, CDC27, CDC34, CDC37, CDC42, CDC45, CDC5L, CDC6, CDC73, CDCA7L, CDCA8, CDH1, CDH2, CDK1, CDK11A, CDK12, CDK16, CDK6, CDK7, CDK9, CDKL5, CDV3, CDX2, CDYL, CEBPB, CEBPE, CEBPG, CELF1, CENPH, CENPV, CEP162, CEP290, CEP350, CEP68, CERT1, CES1, CFAP157, CFAP263, CFAP410, CFAP45, CFLAR, CGB2, CGB8, CGGBP1, CGN, CGNL1, CHAF1B, CHAMP1, CHCHD2, CHCHD3, CHD1L, CHD4, CHMP5, CHUK, CIAO2B, CIAPIN1, CIB2, CIC, CITED2, CKAP5, CLCC1, CLCN7, CLDN2, CLDN4, CLGN, CLIC1, CLIC3, CLIC4, CLINT1, CLK3, CLN6, CLOCK, CLP1, CLPP, CLTA, CLTB, CLTC, CMC4, CMTM2, CMTR1, CNN3, CNOT12, CNP, CNTROB, COBL, COG3, COG5, COL4A2, COL8A1, COPB1, COPE, COPS4, COPS5, COPS7A, COX17, COX4I1, COX5B, COX6B1, COX6C, CPSF6, CPT1A, CPT2, CRABP2, CRACR2A, CRB3, CREB1, CREBBP, CREM, CROCC, CROT, CRTC2, CRY1, CRY2, CRYAB, CRYL1, CRYZ, CS, CSDE1, CSE1L, CSTA, CSTB, CSTF2, CSTF3, CTBP1, CTCF, CTH, CTNNB1, CTNND1, CTSA, CTSS, CTSZ, CUL1, CUL4B, CUL7, CWC22, CX3CL1, CXADR, CXXC1, CYB5R3, CYC1, CYCS, CYP51A1, DAB2, DAP3, DARS1, DARS2, DAXX, DAZAP1, DAZL, DBN1, DBNL, DBR1, DBT, DCAF7, DCLRE1A, DCPS, DCT, DCTN2, DDB2, DDHD2, DDO, DDOST, DDX1, DDX17, DDX18, DDX20, DDX21, DDX39B, DDX41, DDX42, DDX43, DDX47, DDX5, DDX6, DEAF1, DECR1, DEK, DENND4C, DERL1, DERL2, DFFA, DHCR7, DHODH, DHX16, DHX30, DHX36, DHX9, DIABLO, DIAPH2, DIDO1, DKC1, DKK3, DLAT, DLD, DMPK, DMTF1, DNAAF4, DNAI1, DNAJA1, DNAJB1, DNAJB11, DNAJB4, DNAJB6, DNAJC6, DNAJC9, DNM1L, DNM2, DNMT1, DNMT3A, DNPEP, DNPH1, DNTTIP2, DOK1, DPEP1, DPP8, DPY30, DPYSL2, DR1, DSC3, DSG2, DSN1, DSP, DTL, DTNBP1, DUS2, DUSP10, DUSP16, DUT, DYM, DYNC1H1, DYNC1I2, DYNC1LI1, E2F1, EAPP, EBAG9, ECHS1, ECI2, ECSIT, EDC4, EEA1, EED, EEF1D, EFNB2, EFTUD2, EGFR, EGR1, EHBP1, EHMT2, EI24, EID1, EIF2B1, EIF2B2, EIF2B3, EIF2S2, EIF3A, EIF3B, EIF3E, EIF3G, EIF3J, EIF3M, EIF4A3, EIF4B, EIF4E, EIF4EBP1, EIF4ENIF1, EIF4G2, EIF5, EIF6, ELAVL1, ELF2, ELK1, ELK4, ELL3, ELOA, ELOVL5, ELP2, EMD, EME1, ENAH, ENG, ENO1, ENOPH1, ENTPD4, EP300, EP400, EPB41, EPB41L2, EPB41L3, EPHX2, EPRS1, EPS15, EPS8L1, ERAL1, ERBB2, ERC1, ERCC1, ERCC2, ERCC4, ERCC5, ERGIC1, ERLIN1, ERLIN2, ESD, ETFA, ETFB, ETHE1, ETV4, EWSR1, EXOC7, EXOSC10, EXOSC7, EZH2, EZHIP, EZR, F13A1, FABP2, FABP4, FABP5, FADD, FAM135A, FAM3C, FAM50A, FANCE, FANCG, FANCL, FARSA, FARSB, FASN, FBF1, FBLN5, FBXO5, FBXW8, FCAR, FDX1, FDXR, FEN1, FGF1, FH, FHL1, FHL2, FIBP, FIP1L1, FIS1, FKBP3, FKBP4, FKBP5, FKBP8, FKBP9, FLAD1, FLCN, FLII, FLNA, FLNB, FLNC, FLYWCH1, FMR1NB, FNBP4, FOSL2, FOXA1, FOXK1, FOXO3, FOXO4, FOXP1, FSAF1, FSCN1, FUBP1, FUS, FUT4, FUT8, FXR1, FXR2, FYN, G3BP1, G3BP2, G6PD, GABPA, GABPB1, GAD1, GADD45GIP1, GALNT2, GANAB, GAPDH, GAR1, GARS1, GATA2, GATA3, GATAD2A, GATAD2B, GATD3, GBE1, GCA, GCC1, GCC2, GCDH, GCLC, GCLM, GCN1, GDAP1, GEMIN2, GEMIN8, GET3, GFER, GGA1, GIMAP8, GIT1, GKAP1, GLE1, GLG1, GLIS3, GLO1, GLRX2, GLRX5, GLUL, GLYR1, GMEB1, GMEB2, GMNN, GNL3, GNL3L, GOLGA1, GOLGA2, GOLGA3, GOLGA4, GOLGA5, GOLGB1, GOLIM4, GOLM1, GOLM2, GORASP1, GORASP2, GPBP1, GPKOW, GPR132, GPRC5B, GPX1, GRAP2, GRHL1, GRPEL1, GRPEL2, GRSF1, GSDME, GSN, GSPT1, GSPT2, GSR, GSTK1, GSTM3, GSTP1, GTF2A1, GTF2B, GTF2E1, GTF2E2, GTF2F1, GTF2F2, GTF2H1, GTF3A, GTF3C6, GTPBP3, GYS1, GZMB, H1-0, H1-10, H1-2, H3-3A, H3-3B, HABP4, HADH, HADHA, HARS1, HAT1, HAUS1, HAUS6, HAVCR2, HDAC1, HDAC2, HDAC3, HDAC6, HDAC8, HDGF, HDGFL2, HDHD3, HDLBP, HEXIM1, HEXIM2, HGS, HIF1A, HINT1, HIP1, HIP1R, HIPK2, HIRA, HLCS, HMGB3, HMGCS1, HMGN1, HMGN2, HMGN3, HMMR, HNF1A, HNRNPA1, HNRNPA2B1, HNRNPAB, HNRNPC, HNRNPD, HNRNPK, HNRNPM, HNRNPR, HNRNPU, HNRNPUL1, HOMER3, HOOK2, HOOK3, HOXA10, HOXB13, HROB, HSCB, HSD17B1, HSD17B4, HSDL2, HSF1, HSP90AB1, HSP90B1, HSPA1A, HSPA5, HSPA9, HSPB1, HSPB8, HSPD1, HSPH1, HTATIP2, HTATSF1, HTT, HUWE1, HYCC1, HYLS1, IARS2, ICOSLG, ID2, ID3, IDH2, IDH3A, IDH3B, IDH3G, IFI16, IFI30, IFITM1, IFT81, IGF2R, IGFALS, IK, IKBIP, IKBKB, IL13RA1, IL18, ILF2, ILF3, IMMT, INA, ING2, INTS12, INTS6, IQGAP1, IRAK1, IRF1, IRF2, IRF2BP1, IRF3, IRF4, IRF8, ISM2, IST1, ITCH, ITGA2B, ITGA3, ITGAE, ITGB1, ITPA, ITSN1, IVD, IWS1, JADE1, JAG1, JAG2, JDP2, JPH1, JPT2, JUN, JUNB, JUND, KARS1, KASH5, KAT6B, KATNA1, KATNB1, KATNIP, KCMF1, KCNG1, KCNH1, KCTD13, KDM1A, KDM2A, KDM3B, KDM5B, KGD4, KHDRBS1, KHDRBS3, KHSRP, KIAA0753, KIF11, KIF18A, KIF4A, KIRREL1, KLF4, KLHDC3, KLHDC8B, KLHL41, KLHL8, KMT2A, KNL1, KPNA1, KPNA2, KPNA4, KPNA5, KPNB1, KRI1, KRT13, KRT18, KRT20, KRT8, KTN1, KYAT1, KYNU, L1CAM, LACTB, LAP3, LARP4, LARS1, LASP1, LAX1, LBR, LCORL, LDHB, LEMD2, LEO1, LETM1, LGALS1, LHPP, LIG3, LIG4, LIMA1, LIN28B, LITAF, LMNA, LMNB1, LONP1, LPCAT1, LPCAT2, LPIN2, LPP, LPXN, LRBA, LRP1, LRPAP1, LRPPRC, LRRC23, LRRC37B, LRRC47, LRRC59, LRRFIP1, LSG1, LTA4H, LUC7L3, LYAR, LYRM4, LZTFL1, MACROH2A2, MAD1L1, MAGEA1, MAGED2, MAGOH, MALT1, MAML2, MAML3, MAN1A2, MAN2A1, MAN2B1, MANEA, MANF, MAP1B, MAP2, MAP2K1, MAP2K2, MAP2K6, MAP3K8, MAP4, MAP7, MAPK1, MAPK3, MAPK6, MAPKAP1, MAPKAPK5, MAPRE1, MAPRE3, MARCHF7, MARCKSL1, MARS1, MATR3, MAVS, MAX, MBD1, MBD3, MBD4, MBIP, MBTPS2, MCAM, MCCC2, MCM2, MCM3, MCM4, MCM5, MCM6, MCM7, MCRS1, MDC1, MDH1, MDH2, MDM2, MDM4, ME2, MECOM, MECP2, MECR, MED12, MED15, MED27, MED4, MED6, MEF2A, MEF2C, MEF2D, MEPCE, METAP2, MGMT, MIA3, MIER1, MIF, MISP, MKI67, MKKS, MKNK2, MLF2, MLH1, MMS19, MNAT1, MORC4, MORF4L2, MPHOSPH10, MPHOSPH6, MPHOSPH9, MPRIP, MRE11, MRPL1, MRPL10, MRPL12, MRPL28, MRPL37, MRPL40, MRPL41, MRPL42, MRPL50, MRPS11, MRPS15, MRPS16, MRPS18B, MRPS22, MRPS23, MRPS26, MRPS28, MRPS30, MRPS31, MRPS34, MRPS35, MRPS9, MRTFB, MSH2, MSH6, MSI2, MSN, MTA1, MTA2, MTDH, MTF1, MTFR1, MTIF3, MTPAP, MTREX, MTX1, MUC1, MVP, MX1, MYBBP1A, MYBL2, MYEF2, MYH10, MYH11, MYH6, MYH7, MYH9, MYLK, MYO10, MYO1C, MYO6, MYO7A, MYSM1, NAA10, NAA16, NAA25, NABP2, NACC1, NAGK, NAPEPLD, NAPRT, NARS1, NASP, NAV2, NAXE, NBAS, NBN, NCAM1, NCAPD2, NCAPG2, NCAPH, NCBP1, NCBP2, NCF2, NCK1, NCOA3, NCOA5, NCOA6, NCOR1, NCOR2, NCS1, NDRG1, NDRG2, NDUFA12, NDUFA8, NDUFAF1, NDUFAF2, NDUFB11, NDUFB5, NDUFB6, NDUFC1, NDUFS3, NDUFS4, NDUFV3, NECAB1, NECTIN3, NEDD1, NEK7, NELFA, NELFB, NES, NF2, NFATC2, NFATC3, NFE2, NFE2L2, NFIA, NFIB, NFIC, NFKB1, NFKB2, NFKBIA, NFKBIE, NFRKB, NFS1, NFYB, NHERF1, NHERF2, NHP2, NIFK, NIPSNAP2, NKX6-1, NLE1, NME8, NMT1, NNT, NOL11, NOL3, NOL4L, NOL6, NOL7, NOLC1, NONO, NOP53, NOP56, NOP58, NPLOC4, NPM1, NPRL2, NPY, NQO1, NQO2, NR2E1, NR3C1, NRIP1, NSDHL, NSF, NSFL1C, NSMF, NSRP1, NSUN2, NSUN7, NT5C, NUBP1, NUCB1, NUCB2, NUCLEOLIN, NUDC, NUMA1, NUP107, NUP153, NUP155, NUP35, NUP62, NUP88, NUTF2, NVL, NXF1, NXN, OCIAD2, OCLN, OGDH, OGG1, OGT, ONECUT2, OPA1, OPTN, ORC2, ORC3, OSBP, OSBPL3, OSBPL9, OSTF1, OTC, OXCT1, OXR1, OXSM, OXSR1, P4HA1, P4HA2, P4HB, PA2G4, PABPC1, PAFAH1B1, PAFAH1B2, PAH, PAK1, PAK1IP1, PAK2, PALB2, PAPOLA, PARG, PARP1, PARP14, PARP4, PASD1, PATL1, PAWR, PAX6, PBX1, PC, PCBP1, PCGF1, PCIF1, PCK2, PCM1, PCMT1, PCNA, PCNP, PCNT, PCYT2, PDCD11, PDCD4, PDCD5, PDCL, PDGFC, PDHB, PDIA3, PDIA4, PDIA6, PDK2, PDLIM3, PDLIM5, PDPK1, PDS5A, PDS5B, PDXDC1, PDZK1, PEBP1, PECR, PEG10, PEG3, PELP1, PES1, PEX13, PEX14, PEX19, PEX3, PEX5, PFAS, PFKFB3, PFN1, PGAM5, PGC, PGM1, PGM3, PHB1, PHB2, PHC1, PHC2, PHF3, PHF5A, PHF6, PHF8, PHGDH, PICALM, PID1, PIGN, PITPNM2, PITRM1, PITX1, PKM, PKN1, PLA2G4A, PLAA, PLCB3, PLCD4, PLCE1, PLCG1, PLEC, PLEKHA1, PLIN3, PLK1, PLRG1, PML, PNKD, PNKP, PNMA1, PNN, PNPO, PNPT1, PODXL, POGZ, POLA1, POLA2, POLD1, POLD2, POLD3, POLR1A, POLR1E, POLR1F, POLR1G, POLR2A, POLR2C, POLR2F, POLR2H, POLR3E, POLR3G, POLRMT, POU2F1, POU2F3, POU5F1, POU6F1, PPFIA4, PPHLN1, PPID, PPIG, PPIL2, PPIL3, PPM1G, PPP1CA, PPP1CB, PPP1R10, PPP1R12B, PPP1R13B, PPP1R13L, PPP1R21, PPP1R8, PPP2R5E, PPP3CA, PPP4C, PPP5C, PPP6R3, PPWD1, PQBP1, PRC1, PRCC, PRDX1, PRDX4, PRDX5, PRDX6, PREP, PREX1, PRKAA1, PRKAB1, PRKAG2, PRKCA, PRKCSH, PRKD1, PRKDC, PRMT5, PRMT7, PRPF19, PRPF31, PRPF4, PRPF40A, PRPF6, PRPF8, PRSS54, PSAP, PSAT1, PSIP1, PSMA1, PSMA4, PSMA6, PSMB1, PSMB10, PSMB6, PSMB7, PSMB9, PSMC2, PSMC3, PSMC5, PSMD10, PSMD4, PSMD7, PSME3, PSMF1, PSPC1, PTBP1, PTCD3, PTGES3, PTK2B, PTPA, PTPMT1, PTPN1, PTPN18, PTPN6, PTPRJ, PTRH2, PUM3, PXK, PXN, PYGL, PYY, QARS1, QKI, QRICH1, RAB11A, RAB11FIP1, RAB11FIP5, RAB1B, RAB23, RAB3GAP2, RAB7A, RABEP1, RABEP2, RABEPK, RABL6, RACGAP1, RAD17, RAD18, RAD21, RAD23A, RAD23B, RAD50, RAD51, RAD9A, RAI14, RALY, RAMAC, RANBP3, RANGAP1, RAP1GAP2, RARB, RARG, RAVER1, RB1, RBBP4, RBBP7, RBFA, RBFOX2, RBL1, RBL2, RBM10, RBM12, RBM14, RBM15, RBM17, RBM22, RBM28, RBM33, RBM39, RBM5, RBM6, RBM7, RBSN, RC3H1, RCC1, RCCD1, RCN1, RCN2, RCOR1, RDX, RECQL, RECQL4, RECQL5, RELA, RENBP, RER1, REXO2, RFC4, RFX7, RGN, RGS10, RGS3, RHOT2, RIC8A, RIF1, RIOX2, RIPK1, RIPK2, RMDN3, RMI1, RNASEH2B, RNASEL, RNF20, RNF216, RNF6, RNH1, RPA1, RPA2, RPAP3, RPL14, RPL19, RPL28, RPL3, RPL32, RPL35, RPL8, RPLP0, RPN1, RPN2, RPP25, RPRD1A, RPS10, RPS14, RPS15, RPS20, RPS23, RPS25, RPS29, RPS3A, RPS6, RPS6KA1, RPS6KA2, RPS6KA5, RPS6KB2, RRAGC, RRBP1, RRN3, RRP1, RRP1B, RRP8, RSF1, RSL1D1, RSL24D1, RSPH4A, RTCA, RTN3, RTN4, RTRAF, RUNX1, RUNX2, RUNX3, RUSC1, RUVBL1, RUVBL2, RXRA, S100A11, S100A13, S100A14, S100A2, S100A6, S100B, SAE1, SAFB, SAFB2, SAGE1, SALL4, SAMD9, SAMHD1, SAMM50, SAP18, SAP30BP, SAPCD2, SARNP, SARS1, SART1, SATB2, SBDS, SCAF11, SCAF4, SCAF8, SCAMP2, SCAPER, SCEL, SCGN, SCO1, SCP2, SCRIB, SCRN2, SDC1, SDF4, SDHA, SDHB, SEC23IP, SEC24C, SEC31A, SELENBP1, SELENOM, SELENON, SELENOS, SELP, SENP1, SENP6, SEPTIN2, SEPTIN9, SERAC1, SERBP1, SERPINB5, SERPINH1, SERTAD2, SET, SETD1A, SF1, SF3A1, SF3A3, SF3B2, SF3B6, SFN, SFXN1, SFXN4, SGCG, SGO1, SH2D4A, SH3GLB1, SH3KBP1, SHARPIN, SHC1, SHMT1, SHMT2, SHROOM3, SIAH1, SIK3, SIN3A, SIPA1, SIRT1, SIRT5, SIRT7, SIX1, SKA1, SKAP1, SKAP2, SKIC8, SLC1A4, SLC1A5, SLC25A10, SLC25A13, SLC25A22, SLC25A24, SLC25A26, SLC27A4, SLC2A1, SLC38A10, SLC3A2, SLC4A7, SLC9A1, SLC9A3, SLCO1B3, SLIRP, SLTM, SMARCA4, SMARCA5, SMARCAD1, SMARCB1, SMARCC1, SMARCC2, SMARCD3, SMARCE1, SMC1A, SMC1B, SMC3, SMC4, SMC5, SMN2, SMS, SNAI1, SNAI2, SNAP23, SNAP29, SNCB, SND1, SNRNP40, SNRNP70, SNRPA, SNRPA1, SNRPC, SNRPD3, SNW1, SNX1, SOAT1, SOD1, SON, SORBS1, SORBS2, SORT1, SOX9, SP1, SP100, SP110, SP2, SP3, SPAG17, SPATA13, SPEN, SPICE1, SPR, SPRY4, SPTAN1, SPTB, SPTBN2, SQOR, SQSTM1, SRF, SRP68, SRP72, SRPK2, SRRM1, SRRM2, SRRT, SRSF1, SRSF11, SRSF2, SRSF3, SRSF4, SRSF5, SRSF6, SSBP1, SSR1, ST13, STAG1, STAG3, STAM, STAM2, STAMBP, STARD3NL, STAT1, STAT2, STAT3, STAT6, STBD1, STIM1, STK11, STK24, STK36, STMN1, STOM, STRADA, STUB1, STX12, STX16, STX6, STX7, SUB1, SUCLA2, SUCLG1, SUCLG2, SUFU, SUGP1, SUGP2, SUMO1, SUN1, SUN2, SUPT16H, SUPT3H, SUPT5H, SUPT6H, SV2A, SYN1, SYNCRIP, SYNE2, SYNPO2L, SYVN1, TACC2, TACC3, TACO1, TAF1, TAF10, TAF13, TAF4, TAF5, TAF7, TAF8, TARDBP, TARS1, TARS2, TBC1D15, TBC1D4, TBCA, TBL3, TBXAS1, TCEA1, TCEAL7, TCERG1, TCF3, TCF7L2, TCOF1, TDG, TEKT5, TELO2, TENT4A, TERF2, TERF2IP, TESK2, TET1, TEX264, TFAM, TFAP2A, TFAP2C, TFDP1, TFDP2, TFE3, TFPT, TGFBI, TGIF2LX, TGOLN2, TGS1, THAP11, THOC1, THOC2, THOC6, THOC7, THOP1, THRAP3, THUMPD3, THYN1, TIGD7, TIMCC, TIMELESS, TIMM10, TIMM44, TIMM8A, TIMM9, TIPIN, TJAP1, TJP1, TJP2, TJP3, TKT, TLE1, TLK1, TLN1, TMED10, TMEM115, TMEM164, TMEM165, TMEM87A, TMLHE, TMPO, TMT1B, TMX1, TMX4, TNFAIP1, TNIP2, TNKS, TNNC1, TNPO1, TNR, TOM1L2, TOMM20, TOMM22, TOMM34, TOMM40, TOMM70, TOP1, TOP2A, TOP2B, TOPBP1, TOR1A, TOR1AIP1, TP53, TP53BP1, TP53BP2, TP53I3, TP73, TPD52, TPP2, TPR, TPX2, TRADD, TRAF2, TRAF5, TRAF7, TRAP1, TREX1, TRIM25, TRIM26, TRIM28, TRIM29, TRIM35, TRIM4, TRIM5, TRIM68, TRIOBP, TRMT10C, TRPM4, TSC1, TSFM, TSG101, TSKU, TSNAX, TST, TTC19, TTC21A, TTF1, TTI2, TUBD1, TUFM, TUT4, TWF1, TXN, TXN2, TXNDC11, TXNDC2, TXNL1, TXNRD1, TXNRD2, TYRP1, TYW2, U2AF1, U2AF2, UBA2, UBAC1, UBAP1, UBE2I, UBE2K, UBQLN1, UBQLN2, UBR2, UBR4, UBTF, UBXN4, UBXN7, UCHL1, UFL1, UGDH, UIMC1, UMPS, UNC45A, UNK, UPF1, UPF3A, UPF3B, UQCRC1, UQCRC2, UQCRFS1, URB1, USF1, USO1, USP10, USP11, USP2, USP22, USP28, USP8, UTP6, UTRN, VAMP7, VAPA, VAPB, VARS1, VASP, VBP1, VCAN, VCP, VDAC2, VEGFA, VEZT, VIL1, VIM, VIRMA, VPS26A, VPS28, VPS29, VRK1, VTI1B, WAS, WASHC3, WASL, WDHD1, WDR1, WDR13, WDR26, WDR31, WDR33, WDR36, WDR48, WDR74, WHAMM, WIPF2, WIPI2, WRAP53, WRNIP1, WTAP, WWOX, WWTR1, XPA, XPC, XPNPEP1, XPO1, XPO5, XRCC1, XRCC4, XRCC5, XRCC6, XRN2, YAF2, YARS1, YBX1, YBX2, YOD1, YWHAB, ZBED4, ZBTB10, ZBTB11, ZBTB7B, ZC3H15, ZC3H18, ZC3H4, ZC3H8, ZC3HAV1, ZC3HC1, ZCCHC8, ZDHHC17, ZEB1, ZFC3H1, ZFPL1, ZFR, ZFYVE16, ZHX2, ZIC1, ZMIZ2, ZMYND11, ZNF146, ZNF148, ZNF185, ZNF207, ZNF24, ZNF318, ZNF322, ZNF326, ZNF346, ZNF350, ZNF526, ZNF540, ZNF592, ZNF593, ZNF609, ZNF638, ZNF707, ZNF830, ZRANB2, ZRANB3, ZW10
Column: 12859_2017_1787_MOESM2_ESM.xls-Additional_File_2-Unnamed_2
Caption: We used **2**  Supportive immunohistochemistry (IH) and immunofluorescence (IF) data from the Human Protein Atlas (http://www.proteinatlas.org/about/download). The table contains a subsetof the data in the Human Protein Atlas version 13 corresponding to the data downloaded in TAB format, filtered by the supportive IH and IF information. (XLS 993 kb)

Paper: PMC5606216
